Paper: PMC6612098
Gene lists read by software from the paper's tables and supplementary files (Rummagene). Names were converted to human gene symbols, whatever the organism studied; row order is not kept.

Column: 12861_2019_195_MOESM1_ESM.xlsx-Morula_stage-Gene_symble
Caption: fold change relative to housekeeping for all genes analyzed are shown in Additional file **1**  Effects of GapmeR treatment on expression of 90 genes at the compact morula (Table S1) and blastocyst (Table S2) stages. Data are least-squares means + SEM of fold-change expression relative to the geometric means of five housekeeping (ACTB, GADPH, HPRT1, H2AF2, and SDHA). Highlighted genes represent those where there was a significant effect of treatment. (XLSX 19 kb)
Genes (86): ACKR4 ACTA2 AJAP1 ALPL AMOT ASGR1 ASH1L BMP4 CCL11 CCL24 CCL26 CCR2 CCR3 CCR4 CCR5 CCR7 CDC42EP4 CDH1 CDH2 CDX2 CRB2 CYP11A1 DAB2 DNMT1 DNMT3A ELF5 EOMES EPHA4 ESRRB EZH2 FGF4 FGFR2 FN1 GATA2 GATA3 GATA6 GJA1 GNAT2 GRB2 HDAC1 HDAC8 HNF4A HSD3B1 ID1 ID2 IL4 ITK KAT6B KAT8 KDM2B LATS1 LATS2 MAPK13 MBNL3 MST1 NANOG NF2 PARD3 PATJ PDGFRA PECAM1 PLCB1 POU5F1 PPBP RAC1 ROBO1 RUNX1 SAV1 SFN SLIT2 SMYD3 SNAI1 SOX17 SOX2 SOX30 STAT1 STAT3 STAT4 TCF23 TEAD4 TET1 TET2 TFAP2C TJAP1 TMEM232 YAP1

Column: 12861_2019_195_MOESM1_ESM.xlsx-Blastocyst_stage-Gene_symbol
Genes (87): ACKR4 ACTA2 AJAP1 ALPL AMOT ASGR1 ASH1L BMP4 CCL11 CCL24 CCL26 CCR2 CCR3 CCR4 CCR5 CCR7 CDC42EP4 CDH1 CDH2 CDX2 CRB2 CYP11A1 DAB2 DNMT1 DNMT3A ELF5 EOMES EPHA4 ESRRB EZH2 FGF4 FGFR2 FN1 GATA2 GATA3 GATA6 GJA1 GNAT2 GRB2 HDAC1 HDAC8 HNF4A HSD3B1 ID1 ID2 IL4 ITK KAT6B KAT8 KDM2B KRT8 LATS1 LATS2 MAPK13 MBNL3 MST1 NANOG NF2 PARD3 PATJ PDGFRA PECAM1 PLCB1 POU5F1 PPBP RAC1 ROBO1 RUNX1 SAV1 SFN SLIT2 SMYD3 SNAI1 SOX17 SOX2 SOX30 STAT1 STAT3 STAT4 TCF23 TEAD4 TET1 TET2 TFAP2C TJAP1 TMEM232 YAP1
